Paper: PMC11286987
Source: Rummagene, which extracts columns of genes from supplementary tables. Genes are given as human symbols even where the study used another organism, and not in the table's order.

Column: mmc1.pdf-7-Gene_Locus; mmc4.pdf-19-Gene_Locus
Genes (5): HSD17B13, PNPLA3, MBOAT7, GCKR, TM6SF2
